Paper: PMC9156523
Gene lists read by software from the paper's tables and supplementary files (Rummagene). Names were converted to human gene symbols, whatever the organism studied; row order is not kept.

Column: jir-15-3135.nxml--TFs
Caption: the inhibited EGRF affects the gene expression of 20 genes of the data set (**Table 2**)  Master Regulator Kinases in HMRECs in Response to APN Affect the Expression of the Genes of the Present Study’s Data Set with Their p-values, Z-Score, and Target Molecule. (Based on Core Analysis in Ingenuity Pathway Analysis (IPA)IKBKBEGFRMAPK1ERBB2BRD4
Genes (6): FOS, HIF1A, JUN, NFKBIA, RELA, STAT3

Column: jir-15-3135.nxml--Kinase
Genes (5): BRD4, EGFR, ERBB2, IKBKB, MAPK1
